Paper: PMC10227178
Source: Rummagene, which extracts columns of genes from supplementary tables. Genes are given as human symbols even where the study used another organism, and not in the table's order.

Column: MCO2-4-e290.nxml--POI
Caption: VHL protein, together with elongin B and C, Cullin 2, and RBX‐**1**  Chemical structures and biological activities of representative PROTAC degradersARBRAFEGFRKRASBCR–ABLIRAK1IRAK4ERSHP2BRD4HDACMEKCDK2CDK2/5CDK2/4/6CDK9ALKMDM2AKTSTAT3STAT5BETJAK2/3HCVPARP1RIPK2BTKBCL‐XLBRD2/3/4FKBP12BRD2FKBP12F36VCRABPs
Genes (21): CDK2, BRD2, EGFR, PARP1, KRAS, HDAC9, BRD4, STAT3, CDK9, RIPK2, FKBP1A, AR, BRAF, ALK, AKT1, BTK, IRAK1, MAP2K7, MDM2, PTPN11, IRAK4
